Paper: PMC5599985
Gene lists read by software from the paper's tables and supplementary files (Rummagene). Names were converted to human gene symbols, whatever the organism studied; row order is not kept.

Column: FEB2-591-2299-s004.xls-crosstable_all_data-Étiquettes_de_lignes; FEB2-591-2299-s004.xls-all_data-name_gene
Caption: all the PDZ domain‐containing proteins in the Ensembl database (see Materials and Methods; Table **S2**)  Table S2. List of all PDZ domain‐containing proteins in man  Click here for additional data file
Genes (147): FRMPD4 CNKSR1 SIPA1L2 MPP2 HTRA1 SIPA1L1 INTU SNTA1 PTPN3 LRRC7 PDZD8 MAST3 MAGI3 PARD6G ARHGAP23 DLG2 MAST2 SCRIB SDCBP2 PDLIM1 PREX2 MAGIX SIPA1L3 RAPGEF2 DEPTOR TJP3 DVL2 DLG5 MAST4 ERBIN LNX1 PDZD9 LIMK1 PDZK1 PTPN4 LIN7B TJP2 SNTB2 PPP1R9B MAGI2 PDLIM2 RHPN1 SHROOM3 MPP4 PARD6B DVL3 SYNJ2BP SHANK3 PSMD9 SYNPO2 SHANK2 CARD11 PDLIM5 ARHGEF12 DLG1 HTRA2 AFDN SNTG2 GORASP1 DLG4 TAMALIN PCLO PTPN13 CASK APBA3 PDZD2 LIMK2 DVL1 SIPA1 PDZRN4 PPP1R9A GIPC2 LIN7C TJP1 MAGI1 RGS12 MPP3 PICK1 GOPC PDLIM3 CYTIP NHERF4 PDLIM7 LDB3 PARD3 DLG3 RAPGEF6 MPP7 USH1C SDCBP SNX27 APBA2 RADIL TAX1BP3 SNTG1 TIAM2 STXBP4 PRX GIPC3 PATJ MPP1 AHNAK CNKSR2 HTRA4 NHERF2 GRIP1 ARHGEF11 MAST1 MYO18A SHANK1 RIMS2 FRMPD1 RHPN2 GIPC1 RGS3 MPDZ RIMS1 GRIP2 GRID2IP HTRA3 SNTB1 WHRN SYNPO2L ARHGAP21 APBA1 PALS1 PDZRN3 PDZD7 LNX2 PDZD4 LMO7 SHROOM2 PDZD11 AHNAK2 NOS1 FRMPD3 CNKSR3 PARD6A IL16 SHROOM4 PARD3B NHERF1 PREX1 PDLIM4 FRMPD2 LIN7A TIAM1

Column: FEB2-591-2299-s004.xls-crosstable_all_data-Unnamed_1
Genes (144): PDZD11 ARHGEF12 DLG2 INTU CNKSR3 LNX2 PATJ PDLIM3 DLG1 NHERF4 MYO18A LNX1 LRRC7 DVL3 APBA3 DVL1 LIN7B MAGI1 IL16 PALS1 SHANK3 MPP1 PDLIM5 LIMK1 PDZRN4 SYNPO2L PTPN4 TJP1 DVL2 PDLIM7 PDZD7 LIN7C MPP7 RADIL SHROOM2 PDZD8 TIAM2 TAMALIN GIPC2 PTPN3 SDCBP2 GRIP1 PDZD2 PARD3B LIN7A FRMPD3 SIPA1 PRX RGS3 NHERF2 FRMPD2 PDLIM4 PDZRN3 PDZK1 SIPA1L2 CYTIP MAST2 MAST1 PARD6B PDZD9 CNKSR1 SHANK1 ARHGAP21 MAST3 SNTG2 PARD3 PICK1 MAGIX HTRA2 SYNPO2 ERBIN TAX1BP3 PDZD4 CARD11 ARHGAP23 GRID2IP SNTG1 GIPC3 SHROOM4 RHPN1 GRIP2 GORASP1 TJP3 MPDZ PARD6A PREX1 TIAM1 SIPA1L3 HTRA4 MAGI2 SCRIB AHNAK2 PDLIM1 PPP1R9B HTRA3 SNTA1 AHNAK RIMS1 RAPGEF2 TJP2 SIPA1L1 MPP2 SHROOM3 RGS12 GOPC CASK LMO7 DLG3 APBA1 MAGI3 GIPC1 RAPGEF6 LDB3 NOS1 MPP4 SNTB2 PSMD9 FRMPD1 RHPN2 APBA2 HTRA1 RIMS2 CNKSR2 DEPTOR NHERF1 PREX2 PDLIM2 PARD6G PTPN13 SHANK2 DLG5 FRMPD4 MPP3 ARHGEF11 PCLO LIMK2 PPP1R9A USH1C MAST4 SNX27 SDCBP DLG4 WHRN SNTB1

Column: FEB2-591-2299-s004.xls-all_data-code_ENSG
Genes (145): SNTG2 PARD6A RHPN1 SYNPO2L USH1C MPP4 FRMPD3 CNKSR1 MAGI2 PARD6B TJP2 SHROOM3 AHNAK2 SHROOM2 CARD11 ERBIN PARD6G INTU PDZRN4 CNKSR2 SCRIB ARHGEF12 GRIP2 PDZK1 HTRA1 PDZD8 LDB3 RGS3 PDLIM2 SDCBP PPP1R9B SIPA1L2 RIMS1 DLG4 PALS2 TJP3 RAPGEF2 PDZD4 MAGI1 PARD3 AHNAK HTRA4 PDZD7 LMO7 CASK SYNPO2 TIAM2 GIPC3 SIPA1L3 NOS1 CNKSR3 PDZRN3 PDZD9 MYO18A PTPN13 PSMD9 HTRA3 PARD3B ARHGEF11 FRMPD1 RGS12 MAST2 NHERF1 PRX PPP1R9A PREX2 LRRC7 DLG2 PALS1 TAMALIN SNTB2 PCLO LNX1 APBA1 GOPC NHERF2 HTRA2 DLG1 IL16 FRMPD2 CARD14 LIN7A LIMK2 GRID2IP PDLIM4 AFDN DVL1 SHANK2 GRIP1 WHRN DVL3 SDCBP2 MAST4 APBA2 FRMPD4 TIAM1 MPP1 MAGI3 DVL2 SNTG1 CYTIP LIN7B LNX2 SIPA1L1 RIMS2 GIPC1 SNTB1 PDZD11 STXBP4 SHROOM4 SHANK3 RAPGEF6 DLG3 RADIL PATJ PDLIM1 NHERF4 TJP1 MAST3 SHANK1 SYNJ2BP DEPTOR MPP7 SNX27 MPP3 LIN7C PDLIM5 PTPN3 PDZD2 RHPN2 ARHGAP21 MPP2 TAX1BP3 PICK1 PDLIM3 LIMK1 SNTA1 SIPA1 APBA3 GIPC2 MAST1 PDLIM7 PTPN4 MPDZ DLG5

Column: FEB2-591-2299-s004.xls-cross_table_Biomart-Étiquettes_de_lignes; FEB2-591-2299-s004.xls-ENSG-ENST-ENSP-gene_name-Associated_Gene_Name
Genes (140): DLG2 PDLIM4 ARHGEF12 HTRA1 PARD6G APBA2 SDCBP MYO18A AHNAK MAGIX RGS3 GRID2IP APBA3 CASK SYNJ2BP FRMPD1 PALS1 SIPA1L1 USH1C LRRC7 GRIP1 LIN7B PCLO ERBIN SNTG2 SHROOM2 CNKSR1 SNTB2 TIAM1 SHROOM3 SHANK3 MAST2 PDZD7 LIN7A PTPN3 PDZRN3 PARD6B LMO7 RIMS1 DVL2 SNTB1 DVL3 SHANK1 RAPGEF2 PARD6A HTRA2 PARD3B MAST3 DLG3 PDLIM7 SYNPO2 LNX2 SCRIB NHERF2 PDZD9 SNTG1 PPP1R9B NHERF4 PDZD2 LNX1 CARD11 DLG5 PICK1 RAPGEF6 DLG4 PPP1R9A AFDN ARHGEF11 SIPA1 MAGI3 PRX PARD3 PDLIM3 DVL1 SDCBP2 TJP2 HTRA3 GIPC2 PDLIM2 TAX1BP3 HTRA4 GOPC PDZRN4 TJP1 SHANK2 SHROOM4 PSMD9 PDLIM5 MAGI2 SNTA1 GIPC3 TJP3 GIPC1 MAGI1 MPP1 SYNPO2L CNKSR3 SNX27 MPP4 MPP3 FRMPD3 PTPN4 RGS12 IL16 RHPN1 MPDZ PDLIM1 NOS1 CNKSR2 PDZD11 FRMPD4 WHRN CYTIP PATJ RIMS2 PDZK1 PTPN13 SIPA1L3 SIPA1L2 TIAM2 LDB3 ARHGAP21 LIN7C LIMK2 MPP2 PREX2 MPP7 ARHGAP23 PDZD4 MAST1 APBA1 PDZD8 FRMPD2 TAMALIN STXBP4 LIMK1 MAST4 NHERF1 DLG1 RADIL

Column: FEB2-591-2299-s004.xls-data_Luck_et_al-gene_name; FEB2-591-2299-s004.xls-data_Luck_et_al-gene_name_2
Genes (131): AHNAK2 DLG2 TIAM2 NHERF1 MAST3 PARD3 GIPC1 PCLO LRRC7 PPP1R9A AHNAK PDZRN3 NOS1 PTPN3 MAGI3 MAGI2 LNX1 PICK1 DLG3 PSMD9 HTRA3 TJP3 LIN7C MAGIX MPDZ MAST2 ARHGEF11 RHPN2 SNX27 PTPN4 SDCBP PDZD9 WHRN PDZD7 SHANK3 MAST4 RGS12 CNKSR3 SIPA1L1 PPP1R9B PDLIM3 SHROOM2 SHROOM4 GRID2IP PRX SDCBP2 LIN7A LDB3 GORASP1 NHERF2 DVL3 INTU LIMK2 CASK PDLIM1 MAGI1 LIN7B PALS1 NHERF4 DVL1 SNTG2 DEPTOR HTRA1 RIMS1 USH1C MPP4 SHROOM3 SIPA1 TIAM1 MPP2 LIMK1 PARD3B SIPA1L2 TAMALIN ARHGAP21 PDZD8 TJP2 SCRIB CNKSR1 MPP1 SYNPO2L SNTA1 GRIP2 CYTIP APBA3 PARD6B RHPN1 GRIP1 PDZK1 IL16 RIMS2 PDLIM7 RAPGEF2 ARHGEF12 DLG4 PDZRN4 MPP3 PTPN13 PDZD11 SNTB1 RGS3 SHANK2 APBA2 APBA1 HTRA2 DLG5 PDLIM5 HTRA4 FRMPD4 MAST1 GIPC2 SNTG1 ARHGAP23 MYO18A PDLIM4 PREX2 GOPC SNTB2 RAPGEF6 GIPC3 DLG1 LMO7 TJP1 GORASP2 DVL2 CNKSR2 PDLIM2 LNX2 SIPA1L3 MPP7 PDZD2

Column: FEB2-591-2299-s004.xls-data_Luck_et_al-gene_name_1; FEB2-591-2299-s004.xls-data_Luck_et_al-Unnamed_3
Genes (127): MAST1 PREX2 RIMS2 DEPTOR HTRA3 INTU PDLIM4 LIN7C SNX27 GIPC3 GORASP2 DVL2 MPP4 PPP1R9A FRMPD1 LNX2 MAGI3 FRMPD4 PARD6B PSMD9 ARHGEF11 LIN7B SIPA1L2 CYTIP SHANK2 PDZRN4 TAX1BP3 SCRIB LNX1 HTRA1 PARD3B MAST4 PDZD2 HTRA4 DVL1 PDZD11 PDZD8 CARD14 PRX RGS12 PICK1 MAGIX PREX1 PARD6A MPP1 AHNAK2 PATJ GOPC CARD11 RAPGEF2 ERBIN HTRA2 PDZK1 AHNAK FRMPD2 FRMPD3 PALS1 DLG5 CNKSR1 PTPN4 ARHGAP23 SHANK1 PDLIM2 SHANK3 CNKSR3 SNTG2 STXBP4 DLG3 MPP7 NHERF1 APBA1 RAPGEF6 LMO7 MPP3 LDB3 ARHGAP10 LIMK2 NHERF4 GRIP1 TIAM2 NHERF2 SIPA1L3 APBA2 PARD6G GRID2 GRIP2 MYO18A PTPN13 TJP3 MPDZ MAGI1 SIPA1L1 SNTB1 GORASP1 SNTG1 GIPC1 GIPC2 DLG2 PDZD7 SIPA1 DLG1 PDZRN3 LIMK1 TAMALIN AFDN SYNJ2BP MAST3 MPP2 SYNPO2L PDLIM5 TJP2 LIN7A RGS3 PTPN3 DLG4 RIMS1 TIAM1 SHROOM4 CASK DVL3 PDZD4 SNTB2 CNKSR2 MAGI2 MAST2 SHROOM2 SYNPO2

Column: FEB2-591-2299-s004.xls-data_supp_seq_not_in_Biomart-ENSG00000185567
Genes (5): DEPTOR RHPN2 CARD14 INTU GRIP2

Column: FEB2-591-2299-s004.xls-ENSG-ENST-ENSP-gene_name-Ensembl_Gene_ID
Genes (140): DVL3 PDLIM1 SNTG2 SHANK1 RADIL ARHGEF12 PARD6A DLG3 SHANK3 PATJ PDLIM4 TJP3 PSMD9 RHPN1 FRMPD3 GIPC2 MPDZ CYTIP PDZD7 APBA3 FRMPD2 TJP1 MAST3 SNTB1 HTRA4 ERBIN WHRN SDCBP2 DLG4 SHROOM2 PTPN3 SIPA1 PARD6G DLG5 PALS2 SNTB2 RGS12 SHROOM3 SIPA1L3 MAST4 ARHGAP21 PDZD4 MPP1 PDZD9 GRID2IP DLG1 GIPC1 RAPGEF6 AFDN PARD6B PDZD8 LIN7A SDCBP GOPC TIAM1 PARD3 DVL1 PALS1 ARHGEF11 PDLIM2 FRMPD4 MPP7 MPP4 DLG2 LIMK2 TIAM2 NHERF4 FRMPD1 LIN7C HTRA1 SNX27 PDLIM5 SYNPO2 GRIP1 MYO18A CNKSR1 GIPC3 PDLIM3 SHROOM4 PTPN4 PDZRN4 RIMS2 MPP3 SCRIB PTPN13 PCLO CNKSR2 NHERF2 NHERF1 RIMS1 AHNAK NOS1 CNKSR3 CARD11 LIMK1 PRX MPP2 MAGI1 LNX2 IL16 STXBP4 SHANK2 PDLIM7 USH1C PPP1R9B TAX1BP3 LMO7 PPP1R9A PARD3B TJP2 LDB3 SIPA1L2 RGS3 CASK MAST1 MAGIX MAGI3 RAPGEF2 HTRA3 HTRA2 SYNJ2BP PDZRN3 PDZK1 SNTG1 MAGI2 SNTA1 PICK1 TAMALIN LIN7B DVL2 LRRC7 PREX2 APBA2 SIPA1L1 PDZD2 LNX1 PDZD11 MAST2 SYNPO2L APBA1
